Source: Rummagene, which extracts columns of genes from supplementary tables. Genes are given as human symbols even where the study used another organism, and not in the table's order.

Genes (10): RELA, IKBKB, PIK3CG, NR3C1, RAF1, HRAS, MAPK1, CHUK, MAPK3, NFKB1
Column: ECAM2021-9033842.nxml--Gene
Caption: results of different affinity energy were shown in the figure and table (Figure 9, **Table 3**)  Affinity energy of key components to the top genesSampleMAPK1MAPK3PIK3CGRAF1HRASNFKB1RELAIKBKBCHUK

Genes (9): MAPK3, RAF1, PIK3CG, CHUK, HRAS, RELA, NFKB1, MAPK1, IKBKB
Column: ECAM2021-9033842.nxml--Group
Caption: results of different affinity energy were shown in the figure and table (Figure 9, **Table 3**)  Affinity energy of key components to the top genesSampleMAPK1MAPK3PIK3CGRAF1HRASNFKB1RELAIKBKBCHUK

Paper: PMC8712140
